Paper: PMC9091225
Gene lists read by software from the paper's tables and supplementary files (Rummagene). Names were converted to human gene symbols, whatever the organism studied; row order is not kept.

Column: 41467_2022_30190_MOESM4_ESM.xlsx-Figure_S5-Unnamed_2
Genes (27): ALDH1A1, IL20RB, VMP1, RPS6KA5, ARHGAP42, SNAI2, GBF1, HNF1B, FOXD2, CLTC, LENG9, LENG8, C12orf42, CAPN1, FGF5, TRABD2B, IL15, PTRH2, INPP4B, POLR3A, PPDPFL, AKAP13, CDC42EP5, TMC1, KLF5, SOX14, MACROD2
